Source: Rummagene, which extracts columns of genes from supplementary tables. Genes are given as human symbols even where the study used another organism, and not in the table's order.

Genes (13): RASA1, CRACD, PIK3CA, NOTCH3, TP63, FPR1, RBL1, TP53, CUL3, NF1, CREBBP, CDK4, ERBB2
Column: 12931_2019_1205_MOESM3_ESM.docx-0-Gene; 12931_2019_1205_MOESM3_ESM.docx-2-Gene
Caption: According to the evaluation of first-line treatment, 2 patients (4.1%) showed complete response (CR), **3**  Additional file 3: Table S1. Univariate analysis between gene mutations and PFS. Table S2. Univariate analysis between variants and PFS. Table S3. Univariate analysis between gene mutations and OS. Table S4. Univariate analysis between variants and OS

Genes (13): SMO, FGFR2, NFE2L2, RBL2, PTEN, ATM, BRAF, RB1, KDR, ERBB4, TP73, EGFR, KEAP1
Column: 12931_2019_1205_MOESM3_ESM.docx-0-Gene_1; 12931_2019_1205_MOESM3_ESM.docx-2-Gene_1

Paper: PMC6836503
